Gene lists read by software from the paper's tables and supplementary files (Rummagene). Names were converted to human gene symbols, whatever the organism studied; row order is not kept.

Genes (7): MAPK1, MAPK3, PC, SLC5A5, TG, TPO, TSHR
Column: 41420_2022_1214_MOESM1_ESM.docx-0-Gene
Caption: Green Premix Ex Taq kit (Takara). The primers used are shown in Supplemental Table **S1**  Table S1 Real-time PCR primers used in the study

Paper: PMC9585021
